Paper: PMC7900436 (part 3 of 3)
Gene lists read by software from the paper's tables and supplementary files (Rummagene). Names were converted to human gene symbols, whatever the organism studied; row order is not kept.

Column: mmc2.xlsx-6-HDGs-Orthomyxoviridae_HDG
Genes (581): AARS1, ABCB10, ABCC10, ACAP2, ACOT2, ACSL4, ACTB, ACTC1, ADAMTS2, ADAT1, ADCY7, ADGRG1, AFG3L2, AHCY, AIG1, AKAP13, ALG10, ALG2, ALG3, AMHR2, AMT, ANKFY1, ANKLE2, AP2M1, APOBEC3G, ARCN1, ARMCX5, ASAH1, ATF1, ATP1A2, ATP6AP1, ATP6AP2, ATP6V0A1, ATP6V0B, ATP6V0C, ATP6V0D1, ATP6V1A, ATP6V1B2, ATP6V1C1, ATP6V1D, ATP6V1E1, ATP6V1F, ATP6V1G1, ATP6V1H, AXL, B3GALT2, B3GAT1, B4GALT2, BACE1, BARHL2, BCL2L1, BET1, BICC1, BMPR1B, BPIFA2, BPTF, BRF2, BUB3, C2CD4C, C2orf69, C4BPA, C6orf136, CALCOCO2, CALM1, CALM2, CAMK2B, CAMK2G, CCDC120, CCL13, CCL3, CCT4, CD58, CD81, CDC42BPA, CDH23, CDK1, CDK14, CDK18, CDKN1B, CDKN2AIP, CHMP6, CHSY1, CIC, CISH, CLEC2B, CLIC4, CLK1, CLK3, CLOCK, CLU, CMAS, CMTR1, CNGB1, CNOT9, CNTN2, COBL, COG1, COG2, COG3, COG4, COG8, COPA, COPB1, COPB2, COPE, COPG1, COPZ1, COX5A, CRHR1, CRNKL1, CSE1L, CSF2, CSNK1A1, CXCL9, CYB5R4, CYLD, CYP2J2, CYP4V2, DAAM1, DAD1, DAG1, DBR1, DCAF13, DCD, DCLK1, DCLRE1A, DCLRE1B, DERL3, DHCR24, DHX8, DLX2, DOCK5, DPAGT1, DPF2, DR1, DUSP3, DYRK1A, EEF1A1, EEF1E1, EEF2, EGFR, EIF2AK2, EIF2AK3, EIF2B4, EIF2S2, EIF3A, EIF3C, EIF3F, EIF3G, EIF3I, EIF4A3, ELK1, EMC6, ENY2, EP300, EPHA4, EPHA7, EPRS1, EXOC2, EXOC3, EXOC4, F13A1, FAM131B, FAM135A, FAM25A, FAM53C, FASN, FAU, FBL, FBXL17, FBXO34, FBXW2, FCF1, FGFR2, FGFR4, FHIT, FHOD1, FKBP5, FKBP8, FMO2, FSCN3, GABBR1, GATD3, GBF1, GCAT, GCNA, GDPD5, GFUS, GGPS1, GLYATL1, GMEB1, GOLGA3, GON4L, GOSR2, GP1BB, GRB2, GSK3A, GSK3B, H1-5, H1-8, H2AC6, HAPSTR1, HAS2, HAUS8, HECTD3, HERC6, HLA-G, HMGA2, HPSE, HRAS, HS3ST6, HSPA8, HSPA9, ICAM1, IFIT2, IFIT5, IGFBP6, IGSF1, IL10, IL15RA, IL1A, IL1RAP, IL31RA, IL33, INCA1, ING2, INMT, INPP4A, IRAK1, IRF2, IRF6, IST1, ITGA3, ITPKB, IVNS1ABP, JAG1, JAK2, JUNB, KHSRP, KIF2C, KLF6, KPNB1, KRTCAP2, LAMA5, LDAH, LFNG, LGALS3BP, LMF2, LMNA, LPIN1, LPP, LRP1B, LSR, LYN, LYPLA2, LYSET, LZTS2, MAEA, MAN2B2, MAP2K3, MAT2A, MBTPS1, MCM3AP, MDM2, MEAK7, MED6, MFAP1, MID1IP1, MINK1, MLKL, MMGT1, MOCS3, MPG, MSRA, MTSS1, MYC, MYH9, MYOF, N4BP1, NAGA, NAIP, NCBP2, NCBP3, NFE2L1, NFIL3, NFKB1, NFKBIA, NFKBIE, NOCT, NOD1, NOP56, NOS3, NPS, NR4A1, NR4A2, NSF, NT5C, NTSR1, NUDT21, NUP153, NUP205, NUP214, NUP43, NUP58, NUP85, NUP98, NXF1, NXF3, NXT2, OAS1, P2RY12, PAGE5, PAICS, PAXBP1, PCDHA9, PCF11, PCID2, PCSK5, PCYOX1, PDGFA, PDGFRA, PDK3, PELI1, PEPD, PGAP1, PGD, PHF3, PIAS3, PIGN, PIK3C2A, PIK3CD, PIK3R2, PIK3R3, PIK3R4, PIP4K2B, PKD1, PKD2L2, PLA2G10, PLA2G2F, PLCD3, PLCH2, PLK4, PLLP, PNMA1, POLD3, POLE2, POLR1F, POLR2A, POLR2H, POLR2L, POLR3A, POLR3H, POMK, POP7, PPARA, PPP1R12C, PPP1R14D, PPP1R3B, PPP2R2B, PRAF2, PREB, PRKCA, PRPF8, PRSS35, PSMB4, PSMB9, PSMD14, PTAFR, PTPN11, PTPN6, PTPRN, PTPRU, PTS, PWP2, PXN, RAB10, RAB11B, RAB40B, RAB5A, RABGGTA, RABGGTB, RARS2, RASGRP2, RBBP6, RBCK1, RBM3, RCC1, RCVRN, RFWD3, RIOK3, RNASE4, RNASEK, RNASEL, RNF44, ROGDI, RP2, RPGRIP1, RPL13A, RPL35, RPL6, RPLP0, RPN1, RPN2, RPP14, RPS10, RPS14, RPS16, RPS24, RPS27A, RPS3, RPS3A, RPS5, RPS6KA4, RRAGD, RRP12, RRP1B, RSRC2, RSU1, RTP4, RUNDC3A, S100A10, SAA2-SAA4, SAFB, SAMHD1, SAP30BP, SART3, SAV1, SCAP, SCFD1, SCN8A, SCPEP1, SCRT1, SDC4, SEC13, SEC16A, SELENOI, SELPLG, SEPTIN10, SERPINA1, SEZ6L, SF3A1, SF3B1, SF3B6, SFPQ, SFSWAP, SH3GL2, SHISA5, SHLD2, SIGMAR1, SIN3B, SLC1A3, SLC20A1, SLC30A9, SLC35A1, SLC35A2, SLC36A2, SLC39A7, SLC66A2, SLC7A4, SLC9A3, SLITRK6, SMAD5, SMAD7, SMARCB1, SMOC1, SNRNP70, SNRPF, SNTB2, SNU13, SNW1, SNX18, SOCS3, SORL1, SPCS3, SPOCK2, SPRY1, SRP14, SRP19, SRP54, SRP9, SRPRB, SRRM2, SRRT, SRSF6, SRSF7, ST8SIA1, STAB1, STARD5, STK38, SULF2, SULT1C4, SUMO2, SUPT6H, SYNJ1, SYS1, TAOK3, TARBP1, TAS2R10, TBC1D1, TBCD, TBP, TCF7L1, TCTA, TECTB, TES, TFAP2A, TFAP2C, TGFBR1, TGS1, TIFA, TK2, TLK1, TLR10, TMEM164, TMEM186, TMEM258, TMEM38A, TNC, TNFAIP3, TNFRSF10D, TNIP3, TOP2A, TOPORS, TPR, TPSAB1, TRAPPC1, TRAPPC11, TRAPPC3, TRAPPC4, TRAPPC5, TRAPPC8, TRDMT1, TRIM21, TRIM23, TRIM27, TRIM59, TRMT44, TROAP, TTC27, TTI1, TUBGCP2, TXNL4A, UBC, UBE2A, UBE2E1, UBE2E3, ULBP1, ULBP2, UMPS, USP46, UTP11, UTP6, VHL, VMA12, VMA21, VMA22, VPS13D, VPS4B, VPS54, VPS8, VTA1, WASF2, WASF3, WDR37, WDR46, WDR7, WTAP, XAB2, XCR1, XPO1, YKT6, ZFYVE26, ZIC1, ZKSCAN1, ZMAT4, ZMIZ1, ZNF154, ZNF512B, ZRANB1, ZSCAN16, ZSCAN20

Column: mmc2.xlsx-6-HDGs-Picornaviridae_HDG
Genes (380): ABCE1, ABCG5, ACBD3, ACTR2, ACTR3, ADAM10, ADCY1, ADCY4, ADCY6, ADCY7, ADSS1, AGPAT2, AK8, AMPH, AP1B1, AP1M1, AP1M2, AP2A1, AP2A2, AP2B1, AP2M1, AP3D1, AP4E1, ARAF, ARF1, ARF6, ARFIP2, ARPC1B, ARPC2, ARPC3, ARPC4, ARPC5, ARRB1, ARRB2, ASAP2, ASNS, ATG12, ATM, ATP2A2, ATP2B1, ATP6AP1, ATP6AP2, ATP6V0A1, ATP6V0B, ATP6V0C, ATP6V0D1, ATP6V0E1, ATP6V1A, ATP6V1B2, ATP6V1C1, ATP6V1D, ATP6V1E1, ATP6V1F, ATP6V1G1, ATP6V1H, B3GALT6, B3GAT3, BCL2L1, BECN1, BIN1, BNIP1, C1D, CACNA1G, CAMK1, CAMK2B, CAPN13, CAPN2, CAPN3, CAV1, CAV2, CAV3, CBL, CBLB, CBLC, CCNC, CCND1, CCT4, CDC42, CDHR3, CDK10, CDK15, CDKN2D, CFL1, CHD2, CHD4, CHD9, CHKA, CHMP1A, CIB1, CIB2, CIB3, CLCA4, CLCN5, CLTA, CLTB, CLTC, CLTCL1, CMAS, CNKSR1, COG1, COG2, COG3, COG4, COG5, COG8, COPA, CREBBP, CSDE1, CSNK1E, CTSB, CTSF, CXADR, CYP24A1, CYP2C9, CYP8B1, CYTH3, DAB2, DDX18, DGKE, DIAPH1, DNM1, DNM2, DNM3, DPYSL2, DTYMK, DYRK1B, EEA1, EFCAB11, EFS, EGLN3, EIF1AX, EIF2S3, EIF3B, EIF3C, EIF3G, EIF3I, EMC1, EMC3, EMC6, ENTHD1, EPHA3, EPN1, EPN2, EPN3, EPS15, EPS15L1, ERBB2, ERC1, EZR, FASN, FAU, FURIN, FYN, GEM, GIT1, GNE, GNG7, GORASP1, GRB2, GRIK4, GSPT1, GSTM4, HECW1, HEYL, HGS, HIP1, HIP1R, HSPA13, ICAM1, IMP4, INPP5E, IP6K3, ITPR1, ITSN1, ITSN2, KCNJ12, KLK2, KLK8, LIMK1, LMTK2, LYN, MAD2L1, MAP1LC3A, MAP2K5, MAP4K2, MAPK8IP1, MAPK8IP2, MAPK8IP3, MARCHF3, MESP2, MFSD6, MGAT1, MGAT5, MMGT1, MPDU1, MS4A6A, MTREX, MYLIP, MYO10, NDST2, NECTIN4, NEDD4, NEDD4L, NOP56, NOX1, NOX5, NPR1, NSF, NUDT1, ODF2, OR2B2, OSBP, PACSIN1, PACSIN3, PAK1, PCDHGC4, PDCD6IP, PHC3, PI4KA, PI4KB, PICALM, PIK3C2G, PIK3CG, PIP4K2C, PIP5K1A, PKD2, PLAAT3, PLCB1, PLCB3, PLCH2, PLCL2, POLB, POLD2, POLR2K, PPA2, PPP1R14A, PPP2R5A, PPP4R1, PRDX1, PRKCH, PSMA1, PTAR1, PTPN11, PTPN18, PTPN2, PTPRF, PUSL1, PVR, PWP1, RAB11A, RAB11B, RAB11FIP5, RAB17, RAB1A, RAB29, RAB2A, RAB3A, RAB3B, RAB3C, RAB3D, RAB4A, RAB4B, RAB5A, RAB5B, RAB5C, RAB6A, RAB6B, RAB7B, RAB8A, RAB8B, RAC1, RAD21, RGS16, RGS6, RHOA, ROCK1, ROCK2, RORB, RPL15, RPL18, RPL19, RPL23, RPL26, RPL27A, RPL3, RPL31, RPL34, RPL36, RPL4, RPL6, RPL7, RPL7A, RPN2, RPS10, RPS11, RPS12, RPS13, RPS14, RPS15, RPS15A, RPS16, RPS17, RPS19, RPS20, RPS23, RPS24, RPS26, RPS27A, RPS28, RPS29, RPS3, RPS3A, RPS4X, RPS5, RPS6, RPS7, RPS8, RPSA, SACM1L, SAR1A, SCN8A, SEC13, SEC23B, SEC61A2, SEC61B, SEC62, SETD3, SFPQ, SGK2, SH3GLB1, SH3GLB2, SLC35A1, SLC35A2, SLC35B2, SLC7A5, SNAP91, SNW1, SNX1, SNX2, SORT1, ST3GAL4, ST6GAL1, STAT1, STAU1, STK32B, SYNJ1, SYNJ2, SYT1, SYT2, TCP1, TEC, TENT4B, TMEM165, TNIK, TOP1, TP53I3, TSG101, UBASH3A, UBE2A, UBE2W, UGDH, UIMC1, UNC50, USP4, USP6, VAMP1, VAMP2, VAPA, VAPB, VAV2, VCP, VPS36, VPS4A, WAS, WASF1, WASF2, WASF3, WDR7, YES1, ZDHHC3

Column: mmc2.xlsx-6-HDGs-Retroviridae_HDG
Genes (398): A4GALT, AARS1, ACHE, ACTL6B, ADAM10, ADD2, AFF2, AGAP2, AGBL5, AGO3, AHRR, AKT1, ALCAM, ALDH1L2, ALDH8A1, ANAPC2, ANGPT1, ANKRD11, ANKRD17, ANKRD30A, ANKRD53, ANKRD6, AP1M1, AP1M2, AP2B1, AP2M1, APEX1, APOBEC1, ARF1, ARF6, ARFGEF1, ARHGAP32, ARHGAP4, ARPC1A, ARPC1B, ARPC2, ASAP2, ASCC3, ATG12, ATG14, BARX1, BCAR1, BCL9, BECN1, BIN1, BRAT1, BRIX1, BTG2, CAMK1, CAPN6, CARM1, CASC3, CATSPERG, CAV1, CAV2, CAV3, CBL, CBLC, CCL27, CCNT1, CCR5, CD4, CDC42SE1, CDH9, CENPF, CHST1, CLDN3, CLN3, CLTC, CLTCL1, COA7, COG2, COG3, COG4, COG5, COMMD3, COPS4, COX16, CR1L, CREBZF, CTDP1, CXCR4, CXXC4, DCLRE1B, DCLRE1C, DDB1, DDB2, DDX10, DDX17, DDX28, DDX3X, DDX5, DDX52, DHX8, DIAPH1, DIMT1, DMC1, DMXL1, DNAJA1, DNAJB1, DNAL1, DNM1, DNM2, DNM3, DPF3, DRAP1, DUSP23, EEA1, EIF2B4, ELOA, EPAS1, EPS8, ERC1, ERCC3, ERCC4, ERCC8, ERH, ERI1, ESRRA, ESX1, ETHE1, ETV3, EXOSC5, EZR, FBH1, FBXL4, FBXO21, FBXO3, FGD6, FGF7, FLII, FST, FUCA2, GABARAPL2, GAPVD1, GATA3, GCG, GHDC, GIT1, GMDS, GML, GOSR2, GPX2, GRB2, GRK2, GRTP1, GTF2E1, GTF2E2, H2AC21, H2AC8, HAP1, HAX1, HERC2, HGS, HIBCH, HIP1R, HMCN2, HMGCS1, HNRNPF, HNRNPH2, HNRNPH3, IDH1, IFI27L2, IGF1, IGF2, IKZF3, INPP5E, INTS7, IP6K1, IRF8, ISG15, ITSN2, JAK1, KALRN, KANSL1, KCNG1, KDM4A, KDM4D, KIAA0408, KIF3C, KLHL1, KLK3, LAT, LIG3, LIMK1, LPL, LSM3, LYL1, MAP1LC3A, MAP4, MAP4K2, MAPK8IP3, MARCHF8, MCRS1, MED12, MED14, MED19, MED22, MED28, MED4, MED6, MED7, MGAT1, MID1IP1, MKRN3, MLH1, MRE11, MUS81, MUTYH, MYC, MYD88, NAAA, NCDN, NDUFB7, NDUFV3, NEIL2, NEIL3, NF2, NFKB1, NHERF1, NHERF2, NIPSNAP2, NIPSNAP3B, NR1H2, NR2F1, NSF, NTHL1, NUP107, NUP133, NUP153, NUP155, NUP160, NUP188, NUP85, OAZ2, OGG1, OLA1, OR51Q1, OR5A2, OR5M9, PACSIN3, PANK1, PARP1, PAX7, PCDHGA11, PDCD6IP, PELP1, PHC3, PHF12, PICALM, PIGH, PIGK, PIGY, PIK3C2G, PIP5K1A, PLSCR1, PMS1, POLB, POLE, POLI, POLL, POLR1H, POLR3A, POLR3F, PPP1R8, PPP2R5D, PPP6R3, PRDM2, PRICKLE1, PROX1, PRPF31, PVALB, RAB11A, RAB1A, RAB28, RAB29, RAB2A, RAB3A, RAB3B, RAB3C, RAB4A, RAB4B, RAB5A, RAB5B, RAB6A, RAB9A, RAD50, RAD51C, RAD51D, RAD52, RALY, RANBP2, RBBP8, RBM24, RECQL4, RELA, REV1, RGP1, RGPD5, RGPD8, RGS11, RHOA, RIC1, RIC8B, RNF26, ROCK1, RPA2, RPS27, RRAGD, RTEL1, RUVBL2, SAR1A, SCFD1, SEC13, SEC62, SEPTIN5, SETDB1, SH3GLB2, SIGLEC1, SLC35B2, SMC6, SNRNP27, SNX1, SNX2, SPAST, SPTAN1, SPTBN1, SPX, STARD3NL, STUB1, STX5, STXBP2, SYMPK, SYNJ1, SYNJ2, TAB2, TAF6, TBL1XR1, TENT2, TFR2, THOC2, THRB, THRSP, TLR2, TLX1, TM9SF2, TMED2, TMEM41B, TMEM60, TMEM95, TMF1, TNIK, TNNC2, TNP1, TNPO3, TOMM70, TOP2A, TOR1AIP2, TPST2, TRAPPC1, TRAPPC8, TREX2, TRIM55, TRIM8, TSC22D4, TSG101, TUBA1B, TULP3, UBA3, UBA6, UBE2E3, UBXN6, UGT1A6, USP18, USP26, USP6, VAMP1, VAMP2, VAV2, VMP1, VPS53, WAS, WASF1, WASF3, WFDC1, WNK1, WNT1, XRCC1, YWHAB, ZBTB2, ZEB2, ZNF277, ZNF300, ZNF354A, ZNF518A, ZNF587, ZNF75D, ZNRF2

Column: mmc2.xlsx-6-HDGs-Rhabdoviridae_HDG
Genes (124): ACSL6, ADAMTS1, AEN, AHSP, AKR1C4, ALDH3A1, ANKK1, ANKRD53, APOA2, ARCN1, ARFGEF3, ARFRP1, ARHGAP23, ATG16L2, ATOSB, ATP5IF1, ATP6AP2, ATP6V0B, ATP6V0D1, ATRAID, BBC3, BCL2L2, CACNA2D2, CACNB3, CAMK2D, CARD14, CCL17, CDK15, CEACAM7, CHDH, CLDN2, CLSTN3, CNOT3, COPA, COPB1, COPB2, COPG1, COPZ1, CPN1, CRMP1, CSDC2, CTIF, CUL5, DAZAP1, DCAF13, DCD, DDX60L, DHX15, DNPEP, EIF3A, EIF3G, EIF3I, EIF5A, ERN2, FAM167B, FASTKD2, FAU, FBL, FCF1, FCGR2B, FOXF2, FRS2, FXYD3, GALNT10, GBF1, GPR149, HCN4, IKZF4, KDM5C, KRT6C, KSR2, LHX1, LILRA2, LIN7B, LRRC32, LSM5, LTBP2, MAPDA, MAPKAPK2, MAT2A, MECOM, MTFR2, NDUFS3, NOP56, NRL, ORM1, OSER1, OXSR1, PFKM, PIWIL3, PLA2G2F, PMPCB, PNMT, PPP1R15B, PRPF8, PSCA, PSMA5, PSMC4, PTGES, QPCT, RBM8A, RCN3, RUSC2, SIRT2, SLC46A1, SLC9A3, SNRPB, SNRPD3, SNU13, SNX14, SRSF7, STKLD1, SUPT16H, SYVN1, TMCO5A, TRIM11, UTP11, UTP6, VPS16, VWA1, WDR46, ZNF582, ZNF678, ZNF81

Column: mmc2.xlsx-6-HDGs-Togaviridae_HDG
Genes (54): ACAP1, ADRM1, AKR1C1, ANXA13, CHST11, CKS2, CTDSP1, CTH, DACT1, EPM2A, EVC, FAM234A, FBXL5, FNTA, FOS, GCNT3, GNAI3, GPC3, H2BC3, HPS1, JAML, LIMA1, LZTR1, MAGEB10, MAP1LC3B, MAP2K3, MARS2, MRE11, MRPS25, MSL1, MXD4, NOS3, NXF2, OGDH, ORMDL1, OSBPL2, PAFAH1B2, PLAT, PPP1R12B, RASGRF1, RCVRN, SMAD3, SRD5A1, ST6GAL1, SYNPO2, TAF4, TAF5, TDRD10, TGFB1I1, TINF2, TMPRSS11B, UCK2, VARS1, YARS1

Column: mmc2.xlsx-7-high_confidence_HDGs-High_confidence_HDG_Coronaviridae; mmc5.xlsx-0-HDGs_for_analysis-HDGs_of_Coronaviridae
Genes (162): ACE2, ACVR1, AKAP6, ALG5, AMBRA1, ANGPT2, ANPEP, ARID1A, ARL8B, B3GALT6, B3GAT3, B4GALT7, BECN1, BMPR1A, BRAT1, CCZ1, CCZ1B, CDX2, CLEC16A, COG2, COG3, COG4, COG5, COG6, COG7, COG8, COMMD4, CSNK2B, CTSA, CTSL, DCPS, DDX1, DHX36, DOHH, DPF2, DPP4, DYRK1A, EGLN1, EIF4G2, ELOA, EMC1, EP300, ETNK1, EXOC1, EXOC2, EXOC4, EXT1, EXT2, EXTL3, FBXO11, FIG4, FURIN, GDI2, GNPTAB, GPAA1, GPHRA, GPHRB, HAT1, HIRA, HNF4A, HS2ST1, JMJD6, JTB, KDM6A, KEAP1, KMT2D, LDB1, LDLR, LUC7L2, M6PR, MAP2K4, MBTPS1, MBTPS2, MED15, MED23, MED24, MFSD12, MGAT1, NAA40, NDST1, NFKB1, NPC2, NRIP1, PCBD1, PDAP1, PGGT1B, PHIP, PI4KB, PIAS1, PIGO, PIK3C3, PIK3R4, PPIA, PPP2R2A, PYROXD1, RAB10, RAB2A, RAB6A, RAB7A, RABL3, RAD54L2, RGP1, RIC1, RLF, RMC1, RTCB, RTN4, RYBP, SAR1A, SCAP, SIAH1, SIK1, SIRT6, SLC30A1, SLC35B2, SLC39A9, SMAD4, SMARCA4, SMARCB1, SMARCC1, SMARCE1, SPNS1, SPTY2D1, SRRD, STK11, STK25, TADA1, TAF6L, TCF7L2, TLR4, TM9SF3, TMED2, TMEM106B, TMEM41B, TMPRSS11D, TMPRSS2, TMX3, TOM1, TRAF3, TRIM28, TRMT6, UBE3D, UBXN7, UGDH, UNC50, UVRAG, VAC14, VPS11, VPS16, VPS18, VPS26A, VPS29, VPS33A, VPS35, VPS39, VRK1, WDR81, WDR91, XYLT2, ZFP36L2, ZFX, ZNF628

Column: mmc2.xlsx-7-high_confidence_HDGs-High_confidence_HDG_Flaviviridae; mmc5.xlsx-0-HDGs_for_analysis-HDGs_of_Flaviviridae
Genes (81): AAR2, ARCN1, ASCC2, ASCC3, ATP6V0B, ATP6V0C, ATP6V0D1, ATP6V1A, ATP6V1E1, B3GALT6, B3GAT3, B4GALT7, CD81, CHUK, CKAP5, COPB2, DAD1, DDOST, DERL2, DPM1, DPM3, EMC1, EMC2, EMC3, EMC4, EMC6, EMC7, EXT1, EXT2, EXTL3, FURIN, HSPA13, IFNAR1, IFNAR2, IL4I1, IRF9, ITGA7, JAK1, KAT8, KCNK6, KRT31, MMGT1, NDST1, NOP56, NUAK2, OST4, OSTC, PAPSS1, RABEPK, RABGEF1, RPN1, RPN2, RPS6KL1, SEC61A1, SEC61B, SEC62, SEC63, SEL1L, SLC35B2, SPCS1, SPCS2, SPCS3, SSR1, SSR2, SSR3, STAT2, STT3A, STT3B, TEAD3, TECR, TGFBR1, TMEM41B, TPT1, TRIM62, TUSC3, TYK2, UBE2J1, UGP2, USP11, VMP1, WDR7

Column: mmc2.xlsx-7-high_confidence_HDGs-High_confidence_HDG_Orthomyxoviridae; mmc5.xlsx-0-HDGs_for_analysis-HDGs_of_Orthomyxoviridae
Genes (61): AKAP13, ARCN1, ARMCX5, ATP6AP1, ATP6AP2, ATP6V0A1, ATP6V0B, ATP6V0C, ATP6V0D1, ATP6V1A, ATP6V1B2, ATP6V1G1, ATP6V1H, B3GAT1, BUB3, CAMK2B, CD81, CLK3, CMAS, COPA, COPB1, COPB2, COPG1, CSE1L, EIF3A, EIF3G, FAU, FGFR2, GABBR1, GSK3A, HMGA2, IFIT2, IFIT5, IRF2, IRF6, IVNS1ABP, KPNB1, MAP2K3, NOD1, NXF1, NXF3, NXT2, PGD, PHF3, PIK3R3, POLD3, RIOK3, RNASEK, RPL13A, SF3A1, SFPQ, SLC1A3, SLC35A1, SLC35A2, SRPRB, STARD5, TBC1D1, TRIM21, USP46, VMA12, WDR7

Column: mmc6.xlsx-0-known_DTI-HDG_in_Coronaviridae
Caption: more DTIs are predicted for the three viral families with some consensus (Figure 4B; **Table S5**)  Table S5. List of drug-target interactions and repurposed drug candidates, Related to Figure 4 (attached dataset)
Genes (32): ACE2, ACVR1, ANGPT2, ANPEP, ARID1A, BMPR1A, CTSA, DPP4, DYRK1A, EGLN1, EP300, HNF4A, JMJD6, KEAP1, KMT2D, LDLR, MAP2K4, NFKB1, NRIP1, PCBD1, PI4KB, PIK3C3, PIK3R4, PPIA, SIK1, SMAD4, SMARCA4, SMARCB1, STK11, STK25, TLR4, UGDH

Column: mmc6.xlsx-0-known_DTI-HDG_in_Flaviviridae
Genes (8): CHUK, JAK1, NUAK2, SSR3, STAT2, TGFBR1, TPT1, TYK2

Column: mmc6.xlsx-0-known_DTI-HDG_in_Orthomyxoviridae
Genes (13): ATP6V1B2, CAMK2B, CLK3, FGFR2, GABBR1, GSK3A, KRAS, MAP2K3, MAPK13, PGD, PIK3R3, RIOK3, SLC1A3

Column: mmc4.xlsx-HDGs_from_CRISPR_data-gene
Caption: algorithm bias here is minimal for such positive selection at least for CRISPR screens (**Table S3**)  Table S3. Re-analysis of CRISPR screening data, Related to Figure 3 (attached dataset)
Genes (249): ACOT4, ADAMTS6, ADAT1, ADH6, ALG3, AMER1, ANK1, AP1AR, APC, APOBEC3F, ARF5, ARL2BP, ASAP2, ASCC3, ATF6B, ATG4A, ATP6AP1, ATP6V0B, ATP6V0C, ATP6V0D1, ATP6V1B2, ATP6V1H, ATP7B, BBS12, BDKRB2, BRDT, C11orf87, C1orf50, C2orf69, CA11, CABP1, CALML3, CARD10, CBLN2, CBX3, CCDC150, CCDC169, CCDC183, CCDC91, CCL17, CD81, CDC42BPA, CDK13, CFAP100, CHRNA7, CLCN5, CLDN1, CLDN22, CLDND1, CLPSL2, CLU, CLXN, CMAS, CMC4, CNGB3, COL11A1, COL14A1, CPA6, CPM, CRELD2, CRKL, CRYM, CSNK1A1, CXCL13, CXorf66, CYLC2, CYTH1, DCAF4L2, DEK, DNAAF3, DPM2, E2F3, EDC3, ELAVL1, EMC1, EMC2, EMC3, EMC4, EMC6, ENPP2, FAM135B, FAM228B, FITM1, FKBPL, FLAD1, FMR1, FOXH1, FSD1, FST, FXYD5, GATAD2A, GCNA, GNE, GPR183, GPR22, GPR55, GPSM3, GPT2, H1-5, HGD, HMG20B, HNF1B, HNF4A, HNRNPA1, HPCA, HPGDS, HRC, HS3ST6, HSPA13, HSPB9, IER2, IFNG, IGFL3, IL17D, IQCC, IQUB, IRGQ, JAG1, JAM2, KCNJ14, KCNK5, KIFAP3, KRT12, KRT19, KRTAP2-2, LEMD1, LEPROTL1, LPAR5, LRRC58, LZIC, MAFF, MAGT1, MAPDA, MAST4, MFN1, MGAT4A, MIPOL1, MKLN1, MMGT1, MND1, MROH7, MTPN, MYADM, MYH1, MYMK, MYO1E, NCBP3, NEDD8-MDP1, NFE2L3, NFKBIA, NKAPL, NKRF, NPAP1, NPDC1, NR3C1, NRP1, NUDT18, NUDT5, NXNL1, OC90, OCLN, ONECUT2, OR11A1, OSGIN2, P4HTM, PACSIN2, PAK4, PARD3, PAX7, PCDHAC2, PDK4, PEX3, PHKB, PKIA, PLBD2, POLDIP2, PROKR1, PSIP1, PSMB5, PTAR1, PTPRR, RAB5C, RALYL, RBM12B, RBM44, RET, RIPK1, RLN2, RNF125, RNFT2, RPN2, RRM2, RRP1B, SACK1E, SAMD9, SCYL3, SGMS1, SLC13A4, SLC2A11, SLC2A4RG, SLC35A1, SLC35A2, SND1, SNX21, SNX8, SOCS1, SOX11, SPAG6, SPANXN4, SPDYA, SRRD, SSR1, SSR2, SSR3, ST6GAL1, STON1, STT3A, SUFU, SUOX, SVIL, SYTL4, TBX2, TCEAL7, TGFBR1, THYN1, TIMM8B, TLCD3A, TM9SF2, TMEM131L, TMEM181, TMPRSS6, TMTC3, TNNT3, TRIP10, TTC39B, TTC7B, VCAM1, VMA12, VMA22, VPS8, VSNL1, WDR20, WDR7, WNK3, XAGE2, YIPF7, ZNF625, ZNF664, ZNF75D

Column: mmc4.xlsx-HDGs_from_CRISPR_data-ensembl
Caption: algorithm bias here is minimal for such positive selection at least for CRISPR screens (**Table S3**)  Table S3. Re-analysis of CRISPR screening data, Related to Figure 3 (attached dataset)
Genes (243): ACOT4, ADAMTS6, ADAT1, ADH6, ALG3, AMER1, ANK1, AP1AR, APC, APOBEC3F, ARF5, ARL2BP, ASAP2, ASCC3, ATF6B, ATG4A, ATP6AP1, ATP6V0B, ATP6V0C, ATP6V0D1, ATP6V1B2, ATP6V1H, ATP7B, BBS12, BDKRB2, BRDT, C11orf87, C1orf50, C2orf69, CA11, CABP1, CALML3, CARD10, CBLN2, CBX3, CCDC150, CCDC169, CCDC91, CCL17, CD81, CDC42BPA, CDK13, CHRNA7, CLCN5, CLDN1, CLDN22, CLDND1, CLPSL2, CLU, CLXN, CMAS, CMC4, CNGB3, COL11A1, COL14A1, CPA6, CPM, CRELD2, CRKL, CRYM, CSNK1A1, CXCL13, CXorf66, CYLC2, CYTH1, DCAF4L2, DEK, DNAAF3, DPM2, E2F3, EDC3, ELAVL1, EMC1, EMC2, EMC3, EMC4, EMC6, ENPP2, FAM135B, FAM228B, FITM1, FKBPL, FLAD1, FMR1, FOXH1, FSD1, FST, FXYD5, GATAD2A, GNE, GPR183, GPR22, GPR55, GPSM3, GPT2, H1-5, HGD, HMG20B, HNF1B, HNF4A, HNRNPA1, HPCA, HPGDS, HRC, HS3ST6, HSPA13, HSPB9, IER2, IFNG, IGFL3, IL17D, IQCC, IQUB, IRGQ, JAG1, JAM2, KCNJ14, KCNK5, KIFAP3, KRT12, KRT19, KRTAP2-2, LEMD1, LEPROTL1, LPAR5, LRRC58, LZIC, MAFF, MAGT1, MAPDA, MAST4, MFN1, MGAT4A, MIPOL1, MKLN1, MMGT1, MND1, MROH7, MTPN, MYADM, MYH1, MYO1E, NEDD8-MDP1, NFE2L3, NFKBIA, NKAPL, NKRF, NPAP1, NPDC1, NR3C1, NRP1, NUDT18, NUDT5, NXNL1, OC90, OCLN, ONECUT2, OR11A1, OSGIN2, P4HTM, PACSIN2, PAK4, PARD3, PAX7, PCDHAC2, PDK4, PEX3, PHKB, PKIA, PLBD2, POLDIP2, PROKR1, PSIP1, PSMB5, PTAR1, PTPRR, RAB5C, RALYL, RBM12B, RBM44, RET, RIPK1, RLN2, RNF125, RNFT2, RPN2, RRM2, RRP1B, SACK1E, SAMD9, SCYL3, SGMS1, SLC13A4, SLC2A11, SLC2A4RG, SLC35A1, SLC35A2, SND1, SNX21, SNX8, SOCS1, SOX11, SPAG6, SPANXN4, SPDYA, SRRD, SSR1, SSR2, SSR3, ST6GAL1, STON1, STT3A, SUFU, SUOX, SVIL, SYTL4, TBX2, TCEAL7, TGFBR1, THYN1, TIMM8B, TLCD3A, TM9SF2, TMEM181, TMPRSS6, TMTC3, TNNT3, TRIP10, TTC39B, TTC7B, VCAM1, VMA12, VMA22, VPS8, VSNL1, WDR20, WDR7, WNK3, XAGE2, YIPF7, ZNF625, ZNF664, ZNF75D
